Paper: PMC4358682
Gene lists read by software from the paper's tables and supplementary files (Rummagene). Names were converted to human gene symbols, whatever the organism studied; row order is not kept.

Column: tjp0593-1239.nxml--Unnamed_1
Caption: RNA was extracted from ∼**3**  List genes used on low density RT‐PCR array microfludic cards (Applied Biosystems Inc., Foster City, CA, USA)CKMLDHBNDUFS4PDK4SLC2A4SLC22A5CPT1BFABP3FASNHSPA5NDUFA5PRKCAPRKCEPRKCIPRKCQSCDFATFDPSAkt2EIF2B2MAP2K1MAPK3PIK3R1PRKAA1RASA1RHOQRRAGACOX7A1CYCSMT‐CO1MT‐CO2UQCRQSDHACoQ10BFOXO1AFOXO3MEF2CMYOD1MYOGPPARAPPARDPPARGPPARGC1ARELASREBF2SREBP1cATF3NFKB1NFKB2IKKbetaAP1ROCK1RHOARHOBMYF5HRASMETCDH15RHEBCD34GABARAPTFAMBNIP3DRP1CASTUBBUBCMAFbxTRIM63PSMA beta 1PSMA beta 2PSMA beta 5USP19CAPN1CAPN2CAPN3MSTNCTSL1MMP2CASP9CASP8Smac/DiabloAPAF‐1BCL2TNFIl‐6MT1ARYR1RYR3SLCO1B1ACTA1HMBSB2MPOLR2A
Genes (80): TNF CAPN1 MYF5 RHOQ HSPA5 PDK4 MET ACTA1 FDPS NDUFS4 MAPK3 B2M MT1A FOXO3 COX7A1 SLC2A4 PPARA EIF2B2 RHOB JUN NFKB1 RYR3 HMBS PPARD RYR1 MMP2 UBC PRKCQ LDHB RRAGA RASA1 NDUFA5 CASP9 MSTN BCL2 ATF3 MAP2K1 FASN RELA PRKCA TRIM63 HRAS SDHA CTSL CAPN3 POLR2A MYOG GABARAP RHOA TFAM SLC22A5 CAPN2 MYOD1 ROCK1 PRKCE SLCO1B1 CYCS CD34 MEF2C PRKCI FBXO32 CPT1B CASP8 BNIP3 PPARGC1A UQCRQ SCD NFKB2 SREBF2 USP19 CDH15 CAST FABP3 FOXO1 PRKAA1 PIK3R1 UBB CKM RHEB PPARG
